Paper: PMC6594635
Gene lists read by software from the paper's tables and supplementary files (Rummagene). Names were converted to human gene symbols, whatever the organism studied; row order is not kept.

Column: pone.0218937.s001.docx-0-Protein
Caption: heart during RIS treatment relative to VEH-treated controls after 4 weeks (Table A in **S1**)  Proteomic Changes in Heart (Table A) and Liver (Table B) Following RIS Treatment (4 Weeks).(DOCX)  Click here for additional data file
Genes (23): NOTCH2, GC, MYH7, DPYD, LMNA, PPIA, MAP1S, CYP51A1, SRA1, SERPINC1, CD14, GJA1, ITGA7, CAST, CSNK1A1, DOCK2, GAPDH, TFRC, PLAUR, NQO1, ZEB2, MFGE8, SMARCC1

Column: pone.0218937.s001.docx-1-Protein
Genes (27): INPP5D, ANXA2, HPGD, SMARCC1, CTSS, RACK1, EPHA2, PDGFRB, ITGA3, AFDN, LAMP1, IL1RAP, ELAVL1, MSN, ROCK2, DGKZ, TPT1, PRKCA, MMP12, SEPTIN11, HSD3B7, MYL4, KLKB1, GNAS, HSPB1, ADIPOQ, MYH9
